Paper: PMC5390115 (part 31 of 38)
Source: Rummagene, which extracts columns of genes from supplementary tables. Genes are given as human symbols even where the study used another organism, and not in the table's order.

Column: mmc3.xlsx-DE_Lists_Exp_2-Unnamed_9
Genes (2291): A2ML1, AARD, AASS, ABAT, ABHD11, ABHD17C, ACACA, ACAD11, ACAP1, ACBD7, ACOT2, ACOXL, ACSBG1, ACSM3, ACSS3, ACTA1, ACTG2, ACTMAP, ACTN2, ACTN3, ACTR3B, ACVR2B, ADA2, ADAM22, ADAMTS15, ADAMTS16, ADAMTS19, ADAMTS2, ADAMTS20, ADAMTS8, ADAT3, ADCY2, ADCY3, ADCY5, ADCY8, ADD2, ADGRA3, ADGRB1, ADGRB2, ADGRG2, ADGRG5, ADGRL1, ADGRV1, ADRA2B, ADRA2C, AFF2, AFF3, AFP, AGAP4, AGAP9, AGMAT, AGO1, AIF1L, AK4, AK5, AKAP1, AKAP7, AKIRIN1, AKT2, ALDH1A3, ALDH1B1, ALDOC, ALG1L2, ALKBH2, ALMS1, ALPL, AMBP, AMER1, AMER3, AMIGO1, AMPH, AMT, ANK2, ANK3, ANKEF1, ANKLE1, ANKRD16, ANKRD18A, ANKRD18B, ANKRD23, ANKRD24, ANKRD34B, ANKRD35, ANKS1B, ANKS6, ANLN, ANO1, ANO5, ANO9, ANOS1, ANTKMT, AP1M2, AP1S3, AP3B2, APBB3, APOC1, APOL4, AR, ARAP2, ARC, ARFGEF3, ARGLU1, ARHGAP11A, ARHGAP19, ARHGAP22, ARHGAP33, ARHGAP44, ARHGAP8, ARHGEF10L, ARHGEF19, ARHGEF25, ARHGEF26, ARHGEF35, ARHGEF39, ARHGEF4, ARHGEF5, ARHGEF9, ARL17A, ARNT2, ART5, ARTN, AS3MT, ASAP3, ASF1B, ASNS, ASPHD1, ASPM, ASPNAT, ASRGL1, ASS1, ASTN1, ASTN2, ATAD3C, ATAD5, ATCAY, ATIC, ATP10A, ATP1A2, ATP1A3, ATP1B2, ATP23, ATP8A2, ATRNL1, ATXN7L1, ATXN7L2, AUH, AUNIP, AURKA, AURKB, AURKC, AUTS2, AXIN2, AXL, AZIN1, B3GALT1, B3GALT5, B3GAT1, B3GNT7, B4GALNT3, B4GALNT4, B4GALT4, BAIAP2L1, BAIAP2L2, BARD1, BARX1, BCAM, BCL11A, BCL11B, BCL2L12, BCL9, BDH1, BDNF, BEND3, BEND4, BHLHE41, BICDL1, BICDL2, BIRC5, BLM, BMP7, BMP8A, BMPR1A, BNC2, BNIPL, BORA, BPHL, BPTF, BRCA1, BRCA2, BRIP1, BRME1, BRSK1, BRSK2, BSN, BSPRY, BTBD17, BTN3A3, BUB1, BUB1B, C16orf96, C1QBP, C1R, C1orf210, C1orf226, C1orf94, C21orf91, C2CD4C, C2CD5, C2orf15, C4orf46, C5orf34, C6orf132, C6orf141, CA11, CA14, CABLES1, CABP1, CABYR, CACHD1, CACNA1A, CACNA1B, CACNA1G, CACNA1H, CACNA2D2, CACNA2D3, CACNB1, CACNB4, CACNG7, CADM2, CADM3, CADPS, CADPS2, CALB1, CALB2, CALCR, CALN1, CAMK2N2, CAMK4, CAMKMT, CAMKV, CAMSAP3, CAND2, CAPN6, CAPRIN2, CARD11, CARMIL1, CARMIL2, CARMIL3, CARNMT1, CASP10, CASQ1, CBLC, CBR1, CBS, CBX2, CBX5, CCBE1, CCDC110, CCDC136, CCDC138, CCDC14, CCDC141, CCDC150, CCDC152, CCDC169, CCDC172, CCDC181, CCDC24, CCDC61, CCDC66, CCDC77, CCDC85B, CCKBR, CCNA2, CCNB1, CCNB1IP1, CCNB2, CCND2, CCNE1, CCSAP, CD200, CD24, CD74, CD83, CDA, CDC14B, CDC20, CDC25A, CDC25C, CDC37L1, CDC45, CDC50B, CDC6, CDC7, CDCA2, CDCA3, CDCA4, CDCA5, CDCA7, CDCA7L, CDCA8, CDCP1, CDH1, CDH24, CDH3, CDH4, CDHR1, CDHR3, CDK1, CDK14, CDK18, CDK3, CDKN3, CDON, CDS1, CDX4, CECR2, CELF1, CELF5, CELSR2, CELSR3, CEMIP, CENATAC, CENPA, CENPE, CENPF, CENPH, CENPI, CENPK, CENPL, CENPM, CENPQ, CENPU, CENPV, CEP55, CEP70, CEP72, CEP78, CEP95, CES3, CFAP251, CFAP46, CFAP69, CFAP95, CFAP97, CGAS, CGN, CGNL1, CGREF1, CHAF1A, CHAF1B, CHAMP1, CHCHD6, CHD5, CHDH, CHEK1, CHEK2, CHGA, CHGB, CHML, CHN1, CHP2, CHPF, CHRDL1, CHRFAM7A, CHRM3, CHRNA3, CHRNA5, CHRNA7, CHRNA9, CHRNB2, CHST10, CHST13, CHST4, CHST6, CHST8, CHST9, CHTF18, CIART, CIB2, CILP2, CIMAP3, CIT, CITED4, CKMT1A, CKMT1B, CKS1B, CLDN10, CLDN19, CLDN3, CLDN6, CLDN9, CLEC2D, CLIC2, CLIC6, CLMN, CLMP, CLSPN, CMTM4, CMYA5, CNIH2, CNKSR1, CNKSR2, CNMD, CNN1, CNN2, CNNM2, CNTN1, CNTN2, CNTNAP2, CNTNAP3, CNTNAP3B, CNTRL, COA7, COBL, COL14A1, COL16A1, COL21A1, COL22A1, COL26A1, COL4A4, COL8A2, COL9A1, COL9A3, COLGALT2, COMTD1, COQ3, CORO2A, CP, CPAMD8, CPAP, CPEB1, CPLX2, CPNE7, CPS1, CPSF4, CPZ, CR2, CRABP1, CRABP2, CRB2, CRB3, CREB3L4, CREBZF, CRHR1, CRIPTO, CRISPLD2, CROCC, CRYBG2, CSE1L, CSF2RA, CSMD1, CSPG5, CSRP2, CTAGE4, CTAGE6, CTBP2, CTCFL, CTNNA2, CTNNAL1, CTNND2, CTSF, CTSV, CTXN1, CUX2, CUZD1, CXADR, CXCL12, CXCR2, CXXC4, CYB5A, CYB5R2, CYP26A1, CYP2B6, CYP2S1, CYP39A1, CYP7B1, DAB1, DAND5, DAW1, DBF4, DBF4B, DBNDD1, DCAF12L1, DCAF16, DCAF4, DCC, DCHS2, DCLK1, DCP2, DCUN1D2, DCX, DDIAS, DDR1, DDX11, DDX17, DDX25, DDX39B, DEK, DEPDC1, DEPDC1B, DEPDC7, DERL3, DGKK, DHCR24, DHFR, DHRS11, DHRS2, DHRS3, DHX33, DHX35, DHX37, DIAPH3, DIRAS1, DISP3, DIXDC1, DLG2, DLG3, DLG5, DLGAP1, DLGAP3, DLGAP5, DLL3, DMC1, DMD, DMKN, DMRTA1, DNA2, DNAH11, DNAH14, DNAJA4, DNAJB5, DNAL1, DNER, DNMT3A, DNMT3B, DOCK3, DPEP3, DPF1, DPH6, DPP10, DPP6, DPPA2, DPPA4, DPYSL3, DPYSL5, DRAXIN, DRC4, DSC3, DSCC1, DSE, DSEL, DSG2, DTL, DTNB, DTX1, DTX3, DUSP2, DUT, DYNLL2, DZANK1, DZIP3, E2F1, E2F2, E2F5, E2F7, E2F8, EARS2, EBLN2, EBPL, ECEL1, ECHDC2, ECHDC3, ECT2, EDA, EDARADD, EDNRB, EEF1A2, EFNA3, EID3, ELAVL2, ELF3, ELL3, ELN, EME1, EMILIN3, EML4, EML5, ENAH, ENHO, ENO3, ENPP1, ENPP2, ENPP5, EPB41L4B, EPCAM, EPHA1, EPHA7, EPHB2, EPHB6, EPHX3, EPN3, EPOP, EPPK1, EPS8L1, ERBB2, ERBB3, ERCC2, ERCC6L, ERI1, ERICH5, ERVMER34-1, ESCO2, ESPL1, ESPN, ESRP1, ESRP2, ESYT3, ETV1, ETV4, EVC2, EVPL, EXO1, EXOSC2, EXOSC5, EXPH5, EYA2, EZH2, FAAH, FAAH2, FAAP20, FABP7, FAM107A, FAM110C, FAM111A, FAM111B, FAM117A, FAM117B, FAM124A, FAM131B, FAM13A, FAM149A, FAM169A, FAM20C, FAM221A, FAM47E-STBD1, FANCA, FANCB, FANCD2, FANCI, FANCL, FAT3, FAXC, FBL, FBN3, FBRSL1, FBXL16, FBXO2, FBXO27, FBXO41, FBXO44, FBXO48, FBXO5, FBXW4, FCGBP, FCHO1, FEN1, FERMT1, FGD1, FGD4, FGF13, FGF19, FGF2, FGFBP3, FGFR2, FGFR3, FGFR4, FHDC1, FHIP1A, FHL1, FKBP11, FLVCR1, FNDC10, FOXA3, FOXD3, FOXH1, FOXJ1, FOXM1, FOXO4, FOXRED2, FRAS1, FRAT2, FREM2, FSIP2, FST, FUT9, FUZ, FXN, FZD2, FZD3, FZD5, FZD7, G2E3, GABBR1, GABBR2, GABRA1, GABRA3, GABRA5, GABRB2, GABRB3, GABRP, GAL, GAL3ST1, GAL3ST3, GAL3ST4, GALNT12, GALNT13, GALNT16, GALNT17, GALNT3, GAREM1, GARIN1B, GARNL3, GAS7, GASK1A, GATM, GCNT1, GCNT4, GCSH, GDAP1, GDF3, GDPD2, GEMIN4, GFER, GFPT2, GFRA2, GGT7, GIGYF1, GINS1, GINS2, GINS3, GINS4, GIPC2, GJC1, GJD3, GLB1L2, GLB1L3, GLCCI1, GLDC, GLI1, GLI2, GLIS2, GLMN, GLS2, GLT1D1, GLYATL1, GMDS, GNAL, GNAO1, GNAZ, GNB3, GNG4, GNL3, GNL3L, GNRH1, GOLGA6B, GOLGA6C, GOLGA8B, GPAM, GPC2, GPC3, GPC4, GPLD1, GPM6A, GPM6B, GPN2, GPR160, GPR176, GPR19, GPR63, GPRASP1, GPRASP2, GPRASP3, GPRIN2, GPT2, GRB14, GRB7, GRHL1, GRHL2, GRHL3, GRIA3, GRIA4, GRID2, GRIK2, GRIK3, GRIK5, GRIN2A, GRIP1, GRIP2, GRK3, GRM4, GRPR, GRTP1, GSDMB, GTF2H2, GTF2H2C, GTPBP1, GTSE1, GUCA1A, GULP1, GYG2, H2AX, HAGHL, HAPLN3, HAPLN4, HAS3, HASPIN, HAUS5, HCFC1, HCN4, HDDC2, HDHD5, HEATR1, HECW1, HELB, HELLS, HERC5, HES3, HES6, HESX1, HEYL, HGH1, HHLA1, HHLA2, HIF3A, HIP1, HJURP, HK2, HLA-DMA, HLA-DOA, HLA-DQB1, HLA-DRA, HMCN1, HMGA1, HMGB3, HMGN2, HMMR, HMX2, HNF4G, HNRNPAB, HNRNPDL, HNRNPM, HOMER1, HOMER2, HOOK1, HOOK2, HPDL, HPN, HRH2, HRH3, HROB, HS3ST3B1, HS3ST5, HSD11B2, HSD17B8, HSPA2, HTR1A, HTR3A, HTR7, HUNK, HYAL1, HYLS1, IAH1, IDO1, IFI30, IFITM1, IFNLR1, IGDCC3, IGDCC4, IGFBPL1, IGLON5, IGSF1, IGSF11, IGSF21, IGSF3, IGSF5, IGSF9, IGSF9B, IKZF4, IL17RB, IL17RD, IL34, ILDR1, ILF3, IMMP2L, IMPA2, IMPDH2, INA, INAVA, INCENP, ING5, INHBE, INO80D, INPP5J, INSYN1, INTS6L, INTU, IPO5, IQCC, IQGAP3, IQSEC2, IQSEC3, IRF2BPL, IRF4, IRF6, IRS1, IRS4, IRX2, ITGA7, ITGB8, ITIH5, ITPK1, ITPRIPL1, JADE1, JAKMIP2, JARID2, JMJD7, JMJD7-PLA2G4B, JPH1, JPH3, JPH4, KAT6B, KAT7, KAT8, KBTBD8, KCNA7, KCND1, KCND2, KCNG3, KCNH8, KCNK1, KCNK12, KCNK2, KCNK5, KCNMA1, KCNQ2, KCNS1, KCNS3, KCTD14, KDF1, KDM1A, KDM2B, KDM8, KHDRBS2, KIAA1958, KICS2, KIF11, KIF14, KIF15, KIF17, KIF18A, KIF18B, KIF20A, KIF20B, KIF21A, KIF22, KIF23, KIF24, KIF2C, KIF4A, KIF5A, KIF5C, KIF7, KIFC1, KIFC2, KIRREL2, KIZ, KLC3, KLF15, KLF8, KLHDC7A, KLHL13, KLHL14, KLHL23, KLHL25, KLHL26, KLK10, KLKB1, KLRG2, KNDC1, KNL1, KNTC1, KPNA2, KREMEN2, KRTCAP3, KSR2, L1CAM, L1TD1, L2HGDH, L3MBTL1, LAD1, LAGE3, LAMA1, LAMA2, LAMA3, LARGE1, LARGE2, LCK, LCTL, LEFTY1, LEFTY2, LGALS3BP, LHFPL4, LHPP, LIF, LIG3, LIN28A, LIN28B, LIN7A, LIN9, LINGO1, LIPE, LITAF, LMCD1, LMNB1, LMNB2, LMO3, LMO7, LMTK3, LNP1, LPAR2, LPAR3, LPAR4, LPCAT1, LRAT, LRATD2, LRFN1, LRFN5, LRGUK, LRIG1, LRP1, LRP2, LRP3, LRP5, LRRC1, LRRC2, LRRC34, LRRC55, LRRC8E, LRRN1, LRRTM3, LRRTM4, LSAMP, LSM6, LSR, LTB4R, LTB4R2, LY6G5B, LYPD6, LYSMD4, LZTS1, MAB21L3, MACC1, MACROD2, MAD2L1, MAD2L2, MAFA, MAGEA4, MAGI1, MAGI2, MAL2, MALSU1, MAMDC2, MAP2K6, MAP3K14, MAP3K4, MAP3K9, MAP6D1, MAP7, MAP7D2, MAPK4, MAPK8IP1, MAPK8IP2, MARVELD2, MARVELD3, MASTL, MAT2A, MATK, MATN2, MATN3, MATN4, MB21D2, MBLAC1, MBTD1, MCF2, MCF2L, MCM10, MCM2, MCM3, MCM4, MCM5, MCM6, MCM7, MCM8, MCOLN3, MCRIP2, MCUB, MDC1, MDH1B, MDM4, MED12L, MEGF10, MELK, MEST, METTL26, MFAP4, MFGE8, MFSD2A, MGAT4C, MGME1, MGST1, MID1IP1, MIF, MIOS, MIS18A, MIS18BP1, MKI67, MKX, MLEC, MLPH, MMP17, MMP23B, MMP24, MMP25, MMS22L, MND1, MNS1, MOB3B, MOCOS, MOXD1, MPP2, MPP3, MPV17L, MRAP2, MREG, MRGPRF, MRO, MRPL3, MRPS26, MRPS30, MSH2, MSH5, MSH6, MSI1, MT1E, MT1F, MT1G, MT1H, MT1X, MTA1, MTA3, MTAP, MTARC1, MTCL1, MTFR2, MTHFD1, MTMR1, MTMR7, MTMR8, MTX3, MUC4, MUTYH, MX2, MXRA8, MYBBP1A, MYBL1, MYBL2, MYBPC2, MYCL, MYCN, MYH11, MYH2, MYO3A, MYO5B, MYO5C, MYOCD, MYOZ3, MYSM1, NAA16, NACC1, NAGS, NALCN, NALF2, NANOG, NANOS1, NAP1L3, NASP, NAT10, NAV2, NBEA, NCAM2, NCAN, NCAPD2, NCAPD3, NCAPG, NCAPG2, NCAPH, NDC1, NDC80, NDUFAF8, NDUFC2-KCTD14, NEB, NEBL, NECAB1, NEDD4L, NEFM, NEGR1, NEIL3, NEK2, NEK4, NEK8, NELL2, NFASC, NFE2L3, NFIA, NFXL1, NFYB, NGEF, NHERF1, NHS, NHSL3, NICOL1, NIF3L1, NIPSNAP1, NKAIN1, NKD1, NKD2, NKX1-2, NLE1, NLGN1, NLGN2, NLGN3, NLGN4X, NLN, NLRP2, NLRP7, NMB, NMNAT2, NMNAT3, NMRK2, NMU, NNAT, NOC4L, NODAL, NOL4, NOL9, NOLC1, NOP56, NOS1, NOS1AP, NOTCH2, NPAS1, NPIPB3, NPM3, NPTX1, NPTX2, NR2C2AP, NR2F6, NR6A1, NRK, NRXN1, NRXN3, NSG1, NSUN7, NT5C, NT5DC3, NTM, NTS, NUCKS1, NUCLEOLIN, NUDT1, NUDT10, NUDT11, NUDT12, NUFIP1, NUP155, NUP160, NUP210, NUP35, NUP54, NUSAP1, NXPH2, OBSCN, OCIAD2, OCLN, ODAD2, OGA, OGDHL, OIP5, OLFM1, OLFM2, OLFML2B, OMA1, OPLAH, ORC1, ORC6, OSBPL1A, OTUD3, OTUD7A, OTULINL, OTX2, OVOL1, OVOL2, OXCT2, P2RX5, PABPC1L, PABPC4, PABPN1, PACSIN1, PACSIN3, PADI2, PAICS, PAIP2B, PAK1, PAK3, PAK6, PALM2AKAP2, PALM3, PANK1, PAPLN, PAQR5, PAQR9, PARD6A, PARD6B, PARD6G, PARM1, PARP1, PARP8, PARPBP, PASK, PATJ, PAWR, PAXBP1, PAXIP1, PCBP3, PCDH11X, PCDH18, PCDHA11, PCDHGA11, PCDHGB5, PCED1B, PCLAF, PCLO, PCNX2, PCOLCE, PCOLCE2, PCSK1, PCSK9, PCYT1B, PDCD2L, PDE7A, PDE9A, PDK3, PDP2, PDPN, PDZD4, PDZRN3, PEG10, PEG3, PER2, PER3, PEX2, PEX5L, PFAS, PGAP2, PGBD5, PHC1, PHETA2, PHF21B, PHGDH, PHIP, PHKA1, PHKA2, PHLPP1, PHLPP2, PHOSPHO2-KLHL23, PHYHD1, PHYHIP, PIERCE1, PIF1, PIK3R2, PIM2, PIMREG, PIP4K2C, PIP5K1B, PIP5KL1, PIPOX, PITHD1, PIWIL2, PIWIL3, PJVK, PKDCC, PKMYT1, PKP1, PKP2, PKP3, PLA2G3, PLAAT5, PLAC9, PLBD1, PLCH1, PLCXD1, PLD5, PLEKHA4, PLEKHA5, PLEKHA6, PLEKHA7, PLEKHG4, PLEKHG4B, PLEKHG6, PLEKHH1, PLEKHH2, PLK1, PLK4, PLP1, PLPP2, PLPPR3, PLPPR4, PLPPR5, PLS1, PLXDC2, PM20D2, PMEL, PNCK, PNISR, PNMA2, PNMA3, PNMA6A, PNMA8A, PNN, PNPLA5, POC1A, PODXL, PODXL2, POLA1, POLD1, POLD3, POLE, POLE2, POLQ, POLR1B, POLR2I, POLR3G, POMK, POP7, POTEM, POU2F1, POU2F3, POU3F1, POU5F1, POU5F1B, PPAN, PPAT, PPFIA3, PPFIA4, PPL, PPM1B, PPM1E, PPM1H, PPM1J, PPP1R14A, PPP1R17, PPP1R1A, PPP1R1B, PPP1R3C, PPP1R9A, PPP2R1B, PPP2R2B, PPP2R2C, PPP4R4, PPRC1, PRC1, PRDM14, PRDM5, PRELP, PRIM1, PRIM2, PRIMA1, PRKAA2, PRKAR1B, PRKCG, PRKCI, PRKCZ, PRKG1, PRKG2, PRLR, PRMT3, PROCA1, PRODH, PROM1, PROM2, PROSER1, PRPF40B, PRPH2, PRPS2, PRR11, PRR19, PRRT3, PRSS12, PRSS16, PRSS8, PSAT1, PSD3, PSIP1, PSMB8, PSMC3IP, PSMG4, PSPC1, PSRC1, PTBP2, PTGES, PTGIS, PTGR2, PTN, PTPN13, PTPN5, PTPRD, PTPRF, PTPRJ, PTPRS, PTPRT, PTPRZ1, PTTG1, PUS1, PUS7, PVRIG, PWWP2A, PXYLP1, PYCR1, PYGM, QNG1, QPRT, QSER1, QTRT2, RAB11FIP1, RAB11FIP4, RAB15, RAB17, RAB19, RAB20, RAB25, RAB39A, RAB39B, RAB3B, RAB42, RABGAP1L, RAC3, RACGAP1, RAD18, RAD51, RAD51AP1, RAD54B, RAD54L, RALGPS1, RALGPS2, RANBP1, RAP1GAP2, RAPGEFL1, RARG, RARRES2, RASAL1, RASEF, RASGEF1A, RASL10B, RASL11B, RASL12, RASSF4, RBFOX3, RBM11, RBM14, RBM14-RBM4, RBM15, RBM47, RBPJ, RBPMS, RBPMS2, RCC2, RCOR2, REC8, RECQL4, REEP2, REPS1, RET, REX1BD, RFC3, RFC4, RFC5, RFWD3, RGL3, RGMA, RGN, RGS7BP, RHBDL3, RHOV, RHPN1, RHPN2, RIC3, RIDA, RIF1, RIMKLB, RIMS2, RIMS3, RIMS4, RIPOR2, RMI1, RMI2, RNASEH2B, RND2, RND3, RNF125, RNF126, RNF138, RNF150, RNF175, RNF182, RNF207, RNF212, RNFT2, ROBO2, ROR1, ROR2, RORB, RPA3, RPL22L1, RPL39L, RPRM, RPS6KA6, RRAS2, RRM2, RRP1B, RRS1, RSKR, RSPO4, RTKN2, RTN4IP1, RTN4R, RTN4RL2, RTP1, RUBCNL, RUMY1, RUMY4, RUNDC3A, RUNDC3B, RYR1, RYR2, S1PR2, S1PR5, SACK1B, SACK1D, SACK1F, SACK1G, SACK1H, SALL1, SALL2, SALL3, SALL4, SAPCD2, SBK1, SCAI, SCAND3, SCARA3, SCARF2, SCG3, SCG5, SCGB3A2, SCIN, SCML2, SCN1B, SCN2B, SCN4A, SCN5A, SCN8A, SCNN1A, SCO1, SDC1, SDC2, SDC4, SDK1, SDK2, SDR42E1, SEC14L4, SEMA3A, SEMA4A, SEMA4B, SEMA4D, SEMA5B, SEMA6A, SEMG1, SEPHS1, SEPTIN3, SERPINF1, SERTAD4, SERTM1, SETD4, SETD6, SEZ6, SFMBT1, SFN, SFPQ, SFRP1, SFRP2, SFTPB, SFXN2, SGO1, SGO2, SGPL1, SH2B2, SH2D3A, SH2D4A, SH2D5, SH3GL2, SH3GL3, SHANK2, SHISA2, SHISA3, SHISA6, SHISA9, SHISAL1, SHISAL2B, SHPK, SHROOM3, SIMC1, SINHCAF, SIPA1L1, SIRT1, SIT1, SIX4, SIX5, SKA1, SKA3, SKIL, SKP2, SLAIN1, SLC10A4, SLC12A1, SLC13A3, SLC13A4, SLC15A2, SLC15A3, SLC16A1, SLC16A10, SLC16A14, SLC16A2, SLC16A9, SLC17A9, SLC19A2, SLC19A3, SLC1A2, SLC1A3, SLC1A6, SLC22A31, SLC25A10, SLC25A18, SLC25A21, SLC25A23, SLC25A27, SLC27A6, SLC29A1, SLC29A4, SLC2A1, SLC2A4, SLC30A3, SLC33A2, SLC34A2, SLC35F1, SLC37A2, SLC38A4, SLC38A5, SLC39A10, SLC39A14, SLC4A10, SLC4A3, SLC52A3, SLC5A5, SLC68A1, SLC6A15, SLC6A8, SLC7A1, SLC7A14, SLC7A3, SLC7A5, SLC7A8, SLC8A1, SLC8A2, SLC9A7, SLCO1A2, SLCO4C1, SLCO5A1, SLF1, SLITRK1, SLITRK3, SLITRK5, SMAD7, SMC2, SMC4, SMN2, SMO, SMOC2, SMPD3, SMPDL3B, SMYD5, SNAI3, SNAPC4, SNCB, SNRPA, SNRPF, SNTG2, SNURF, SNX27, SNX5, SOBP, SOCS1, SOCS7, SORCS3, SORL1, SOX11, SOX12, SOX13, SOX15, SOX2, SOX3, SOX9, SP140, SP4, SP8, SPAG5, SPATA13, SPATA2, SPC24, SPECC1, SPEG, SPIB, SPIN2A, SPIN3, SPINK5, SPINT1, SPINT2, SPIRE2, SPMIP5, SPOCK1, SPSB4, SPTBN2, SPTSSB, SRCIN1, SRGAP3, SRRM1, SRRM3, SRSF1, SRSF10, SRSF2, SRSF7, SSC4D, SSTR2, ST14, ST6GAL2, ST8SIA3, ST8SIA5, STAC2, STAMBPL1, STC2, STEAP2, STEAP3, STIL, STK26, STK33, STK35, STK38L, STMN3, STOX2, STRBP, STX1B, STXBP5L, SUDS3, SULT1C2, SULT4A1, SUV39H2, SV2A, SV2B, SYDE2, SYN1, SYN2, SYN3, SYNDIG1L, SYNE2, SYNE4, SYNGAP1, SYNGR1, SYNGR3, SYNPO2, SYPL2, SYT13, SYT2, SYT3, SYT4, SYT6, SYT7, SYTL1, SYTL2, TAC3, TACC3, TAF4B, TAFA4, TAFA5, TAGLN, TASOR2, TBC1D3, TBC1D31, TBL1XR1, TBL1Y, TC2N, TCEAL2, TCEAL5, TCEANC, TCERG1L, TCF15, TCF20, TCF7, TCF7L1, TCF7L2, TCL1B, TCOF1, TDRD1, TDRP, TEAD2, TEAD3, TEAD4, TEDC1, TEDC2, TEF, TENM2, TENT5B, TERF1, TERT, TESMIN, TET1, TEX10, TEX101, TEX15, TFAP2C, TFAP4, TFB1M, TFCP2L1, TFDP2, TGIF1, TGIF2, TGS1, THAP9, THBS2, THBS4, THRB, TIAM2, TICRR, TIGD4, TIMELESS, TIMM50, TIMP4, TJP3, TK1, TLCD1, TLCD3B, TLCD4, TLE1, TLL2, TMA16, TMC5, TMCO6, TMEM120B, TMEM125, TMEM130, TMEM132B, TMEM132D, TMEM145, TMEM151B, TMEM160, TMEM178A, TMEM191C, TMEM198, TMEM220, TMEM268, TMEM38A, TMEM47, TMEM52, TMEM59L, TMEM63C, TMEM70, TMEM74, TMEM8B, TMEM92, TMEM97, TMPO, TMPRSS2, TMSB15A, TMSB4Y, TMT1A, TMTC1, TNFRSF12A, TNFRSF8, TNFSF11, TNK1, TNNI3, TNNT1, TNNT2, TNRC6A, TNRC6C, TOM1L1, TOMM7, TONSL, TOP1MT, TOP2A, TOX, TOX3, TPD52, TPGS1, TPX2, TRABD2A, TRAF3IP2, TRAF5, TRAIP, TRAP1, TRDN, TRERF1, TRHDE, TRIB2, TRIL, TRIM14, TRIM17, TRIM22, TRIM36, TRIM45, TRIM46, TRIM54, TRIM59, TRIM6, TRIM61, TRIM71, TRIML2, TRIP13, TROAP, TRPC4, TRPM3, TRPS1, TSEN2, TSPAN33, TSPOAP1, TTC39C, TTF2, TTK, TTLL12, TTLL6, TTN, TTYH1, TTYH2, TUB, TUBB4A, TULP1, TUSC2, TVP23A, TXLNG, U2SURP, UBALD1, UBE2C, UBE2L6, UBE2S, UBN2, UBR5, UBXN10, UBXN2B, UCK2, UGP2, UGT3A2, UGT8, UHRF1, UNC119, UNC13A, UNC5A, UNC5D, UNC79, UNC80, UNG, UPK3B, URB2, USP1, USP13, USP2, USP28, USP43, USP44, USP49, UST, UTF1, UTP20, VANGL2, VASH2, VAT1L, VCAN, VCPKMT, VENTX, VGLL3, VIL1, VIPR1, VIPR2, VLDLR, VMA21, VRTN, VSIG10, VSIG10L, VSNL1, VSTM4, VWA1, VWA2, VWDE, WDHD1, WDR12, WDR17, WDR27, WDR35, WDR4, WDR5, WDR62, WDR72, WDR76, WDR90, WEE1, WFIKKN1, WIF1, WIPF3, WNK2, WNK3, WWC1, XAF1, XDH, XKR5, XKR9, XRCC2, XRCC3, XYLB, XYLT1, YAP1, YBX2, YDJC, ZBED5, ZBTB12, ZBTB24, ZBTB3, ZBTB44, ZBTB8B, ZC3H4, ZC4H2, ZDHHC11, ZDHHC22, ZDHHC23, ZFAND4, ZFHX2, ZFHX4, ZFP3, ZFP41, ZFP42, ZGRF1, ZIC2, ZIC3, ZIC5, ZIK1, ZIM2, ZKSCAN7, ZMAT4, ZNF100, ZNF101, ZNF107, ZNF114, ZNF121, ZNF134, ZNF135, ZNF141, ZNF165, ZNF202, ZNF215, ZNF219, ZNF232, ZNF239, ZNF253, ZNF257, ZNF273, ZNF280B, ZNF280C, ZNF286A, ZNF296, ZNF300, ZNF311, ZNF331, ZNF354C, ZNF365, ZNF367, ZNF385C, ZNF397, ZNF398, ZNF417, ZNF418, ZNF423, ZNF429, ZNF431, ZNF454, ZNF460, ZNF462, ZNF483, ZNF485, ZNF486, ZNF488, ZNF493, ZNF497, ZNF501, ZNF502, ZNF519, ZNF528, ZNF551, ZNF559-ZNF177, ZNF560, ZNF57, ZNF573, ZNF577, ZNF578, ZNF579, ZNF587, ZNF587B, ZNF589, ZNF594, ZNF595, ZNF607, ZNF616, ZNF620, ZNF649, ZNF660, ZNF662, ZNF670, ZNF675, ZNF678, ZNF680, ZNF681, ZNF682, ZNF689, ZNF691, ZNF695, ZNF696, ZNF708, ZNF714, ZNF717, ZNF718, ZNF721, ZNF726, ZNF732, ZNF736, ZNF749, ZNF766, ZNF770, ZNF771, ZNF780B, ZNF783, ZNF793, ZNF8, ZNF80, ZNF814, ZNF816-ZNF321P, ZNF827, ZNF829, ZNF837, ZNF850, ZNF865, ZNF878, ZNF880, ZNF883, ZNF90, ZNF91, ZNF92, ZNF93, ZNRF3, ZSCAN10, ZSCAN12, ZSCAN2, ZSCAN23, ZSCAN31, ZWILCH, ZYG11A
